Gene lists read by software from the paper's tables and supplementary files (Rummagene). Names were converted to human gene symbols, whatever the organism studied; row order is not kept.

Genes (13): MEN1, SDHB, SDHA, SDHC, AIP, FH, TMEM127, MAX, CDKN1B, SDHD, VHL, SDHAF2, RET
Column: zegE531.nxml--Genes
Caption: both pheo/PGL and PA had no identifiable mutations in any of the genes tested (**Table 1**)  Genes Tested in Pheo/PGL + Pituitary Adenoma Patient CohortSDHASDHBSDHCSDHDSDHAF2VHLMEN1RETTMEM127MAXFHAIPCDKN1B

Paper: PMC4333031
